Paper: PMC4393522
Source: Rummagene, which extracts columns of genes from supplementary tables. Genes are given as human symbols even where the study used another organism, and not in the table's order.

Column: supp_btu816_jepeg_supplementary_data.docx-1-Table_S2_VEGAS_results_for_PGC1_SCZ_See_Table_S1_for_background
Caption: Supplementary Data
Genes (5): SRCAP, ZNF681, PHKG2, ZNF629, ABCC12

Column: btu816.nxml--Gene
Caption: genes with functional information, 18 and 13 genes harbored significant and suggestive signals, respectively (**Table 2**)  JEPEG results for PGC1 SCZ. (see Table 1 for background and notation.)Significant Genes (q < 0.05)BTN3A2HLA-DRB5NKAPLBTN2A1HLA-AHIST1H2BLHIST1H2BPS1MAD1L1OR12D3ZKSCAN4MUSTN1OR2B2ITIH4ZNF323VKORC1L1HIST1H2ALGLT8D1TCP10LSuggestive genes (0.05 < q < 0.16)BTN3A1PTGESLIN28BMIR8064ZSCAN31KATNAL2ITIH1PTK7SNORD19CUL9ZBED4SCARNA3ZKSCAN8
Genes (26): BTN2A1, LIN28B, KATNAL2, ITIH4, OR12D3, BTN3A1, HLA-A, ZKSCAN8, CUL9, ZSCAN31, MAD1L1, ZBED4, OR2B2, PTGES, H2BC13, H2AC16, VKORC1L1, BTN3A2, ZKSCAN4, TCP10L, ITIH1, HLA-DRB5, NKAPL, GLT8D1, PTK7, MUSTN1
